Source: Rummagene, which extracts columns of genes from supplementary tables. Genes are given as human symbols even where the study used another organism, and not in the table's order.

Genes (40): NFAM1 ANXA3 GRN RELB FPR1 TICAM1 PINK1 HLA-E NOD2 FGR IL1B MMP9 SORL1 PROK2 IL4R TLR8 PTAFR MAPK14 RELA RAC2 MAPK3 IL18R1 BCL10 CD14 RIPOR1 TNFAIP3 C5AR1 CLEC7A LILRB3 CLEC4E SGTA IGF2R MAPKAPK2 ICAM1 CD59 TREX1 HCK ARRB2 SREBF1 RIGI
Column: 41598_2021_83110_MOESM6_ESM.xlsx-GSEA-GO-Unnamed_40
Caption: The CF patient demonstrated significant differences in expression for approximately 4670 genes (Supplementary Table **5**)  Supplementary Table 5

Genes (39): TGFB1 ARRB2 CD59 LDLR IRAK2 RIPK2 LAMP3 ICAM1 EDN1 TNIP1 FUT7 BST1 BAD PELI1 AIM2 SEMA4D HYAL2 S100A9 GHRL TXN TNFRSF1B UNC13D FCGR2A SLC11A1 RIGI TLR2 TLR8 TANK CD55 BATF RAB8A PRKD2 RAC2 TCIRG1 TLR4 ZC3H12A PLCG2 SEMA7A IL18RAP
Column: 41598_2021_83110_MOESM6_ESM.xlsx-GSEA-GO-Unnamed_41
Caption: The CF patient demonstrated significant differences in expression for approximately 4670 genes (Supplementary Table **5**)  Supplementary Table 5

Genes (38): TREX1 ANGPT1 MAPK14 NOD2 LAT2 RIPK2 ARRB2 TLR4 TLR8 NLRP6 MMP9 IKBKG FLOT1 NR1H2 EDN1 CR1 VEGFA RILP FCGR2A CCL19 S100A8 C5AR1 EIF2AK2 STX3 FPR1 RELA NLRC5 AGPAT2 RGS2 TNFRSF1A CD59 IRF7 CD55 BST2 SBNO2 BAIAP3 MAPKAPK2 TLR6
Column: 41598_2021_83110_MOESM6_ESM.xlsx-GSEA-GO-Unnamed_42
Caption: The CF patient demonstrated significant differences in expression for approximately 4670 genes (Supplementary Table **5**)  Supplementary Table 5

Genes (43): ZC3H12A IL18RAP SELL TLR6 CARD16 INHBB NOTCH1 CREBBP HLA-F PTAFR B2M CCL3 TLR1 RAB3A MMP9 RPS6KA5 ITGAX PGLYRP1 TLR4 LAT2 FLOT1 SFRP2 FCGR2A NFKBIA ICAM1 TNFAIP6 CD55 BCL10 PARP9 RELA CLEC4D CCL19 LITAF EP300 PELI1 BCL6 RELB SEMA7A HIF1A AKT1 PIK3AP1 TLR2 CD46
Column: 41598_2021_83110_MOESM6_ESM.xlsx-GSEA-GO-Unnamed_43
Caption: The CF patient demonstrated significant differences in expression for approximately 4670 genes (Supplementary Table **5**)  Supplementary Table 5

Genes (36): LILRA2 TICAM1 LILRB2 RPS6KA5 IL31RA RELB PAK1 RGS19 TRIM6 LAT2 CCL19 TLR1 MAPK3 TYROBP NFKBIA FGR RHOG IDO1 GNAI2 NOD2 MAPK14 STAT3 SERPING1 PRKD2 TNIP1 ADAM17 FPR2 CD14 IL1R1 SOCS3 GHRL CXCR1 HCK HFE SELL TREX1
Column: 41598_2021_83110_MOESM6_ESM.xlsx-GSEA-GO-Unnamed_44
Caption: The CF patient demonstrated significant differences in expression for approximately 4670 genes (Supplementary Table **5**)  Supplementary Table 5

Genes (37): MME RELB VEGFA RAF1 CEACAM1 CD274 PIK3CD BST2 FGR TNFAIP3 FPR1 LYN GNAI2 CSF1 PYCARD UNC13D ICAM1 RHOG RAPGEF2 FZD5 IRAK2 CYBA BCL10 TGFB1 EDN1 CD46 TBK1 HDAC5 CYRIB LDLR TNFRSF4 SELL CASP4 HLA-E HCK RIPK2 C5AR1
Column: 41598_2021_83110_MOESM6_ESM.xlsx-GSEA-GO-Unnamed_45
Caption: The CF patient demonstrated significant differences in expression for approximately 4670 genes (Supplementary Table **5**)  Supplementary Table 5

Genes (38): CD58 ARRB2 LILRB2 IRF7 FBXW7 AKT1 ANGPT1 PDE2A CFP SEMA7A NFAM1 TCIRG1 TICAM1 LILRA2 BST1 CSF1 C3AR1 CD63 ADAM17 VEGFA RHOG CCL19 STAT3 C5AR1 ALPK1 AGTRAP STXBP2 IL1B PLCG2 SIRPA PRKD2 IKBKG PYCARD HLA-F PPM1F RARA PRKCD CSK
Column: 41598_2021_83110_MOESM6_ESM.xlsx-GSEA-GO-Unnamed_46
Caption: The CF patient demonstrated significant differences in expression for approximately 4670 genes (Supplementary Table **5**)  Supplementary Table 5

Genes (38): TLR4 SELL NFKBIA FLOT1 IL1RN CD58 SLC11A1 CYRIB FOS C3AR1 ADAM17 SEMA7A CD55 F2RL1 TIFA CXCL8 TBK1 MMP9 CYBA PRKCD TNFRSF14 IL12RB1 TNFRSF1A AGPAT2 FCER1G PML TIMP2 CD177 FZD5 RIPK2 DYSF STXBP2 TLR9 DNAJA1 CSF1 SLPI DDX3X LILRA2
Column: 41598_2021_83110_MOESM6_ESM.xlsx-GSEA-GO-Unnamed_47
Caption: The CF patient demonstrated significant differences in expression for approximately 4670 genes (Supplementary Table **5**)  Supplementary Table 5

Genes (42): CCL3 SIRPB1 CHGA TLR8 AIM2 HIF1A ITGAX MDK IL27 TYROBP SIRPA TGFB1 STXBP2 NFAM1 IGF1R S100A12 FFAR2 BCL10 NOTCH1 TNFAIP3 NMI ADAM8 IL1B GPR17 CFP FPR1 SPAG9 CCL19 STX1A DDX3X ANGPT1 CEACAM1 TLR9 SDF4 F2RL1 HLA-F HCK SLC11A1 PTAFR SEC14L1 KLF4 GHRL
Column: 41598_2021_83110_MOESM6_ESM.xlsx-GSEA-GO-Unnamed_48
Caption: The CF patient demonstrated significant differences in expression for approximately 4670 genes (Supplementary Table **5**)  Supplementary Table 5

Genes (41): FFAR3 LYN TRIB1 LILRB3 TCIRG1 NFKBIA KLF5 ITGB2 HSPA1A LRRK2 AIM2 HLA-F PML FZD5 HERC5 MAPKAPK2 NOTCH1 GSDMD IL27 GRN PPM1F PINK1 CCL3 CEBPB NFAM1 TLR6 CD59 MMP9 SPHK1 LY96 FPR1 CORO1A IL12RB1 SPATA2 CD14 CHGA CD177 DDX3X IL18R1 EP300 CXCR1
Column: 41598_2021_83110_MOESM6_ESM.xlsx-GSEA-GO-Unnamed_49
Caption: The CF patient demonstrated significant differences in expression for approximately 4670 genes (Supplementary Table **5**)  Supplementary Table 5

Genes (39): FCGR2A FPR2 GHRL SLC11A1 CXCL8 EDN1 MMP9 LILRA5 TLR1 TBK1 PAK1 HLA-E CLEC4E CCL3 BCL10 ICAM1 PTPN6 IRF7 RELA RIGI ITGAM CD59 CD46 HSPA1A PSME2 ADGRG3 TICAM1 YTHDF3 FLOT1 UNC13D B4GALT1 ANXA3 TNFRSF14 TXN FCGR1A SIRPB1 CCL19 PRKCD MME
Column: 41598_2021_83110_MOESM6_ESM.xlsx-GSEA-GO-Unnamed_50
Caption: The CF patient demonstrated significant differences in expression for approximately 4670 genes (Supplementary Table **5**)  Supplementary Table 5

Genes (40): PTAFR RAB8B ALOX5 FPR2 CD55 PTPN6 LRRK2 HLA-F GRN BAIAP2 SPHK1 PLCG2 AP1G1 LILRA2 C5AR2 VEGFA HFE S100A12 IFNGR1 P2RX1 IL1B PML PIK3CD PSME1 MAPK14 IL27 AIM2 FLOT1 RPS6KA5 TLR1 LCP2 LY96 PRKD2 RAF1 PLAU LILRA5 CSF1 VAV1 TBK1 CFP
Column: 41598_2021_83110_MOESM6_ESM.xlsx-GSEA-GO-Unnamed_51
Caption: The CF patient demonstrated significant differences in expression for approximately 4670 genes (Supplementary Table **5**)  Supplementary Table 5

Genes (39): TLR9 CR1 PIK3CD IL18RAP TANK BST1 RIGI BAK1 IL12RB1 ADRA2B SORL1 CLEC7A FCGR2A GSN SDCBP CEACAM1 IL33R HYAL2 PDE4B CD46 STAT1 FZD5 DNAJC3 CLEC4E TRIM6 PML ADGRE5 GRN EDN1 PLSCR1 TNFRSF4 FCER1G ITGAX AKT1 CD59 PAK1 BST2 TNFRSF1B SEC14L1
Column: 41598_2021_83110_MOESM6_ESM.xlsx-GSEA-GO-Unnamed_52
Caption: The CF patient demonstrated significant differences in expression for approximately 4670 genes (Supplementary Table **5**)  Supplementary Table 5

Genes (42): ADORA2A SELL LY96 S100A12 DDX3X GSN FCGR2A HLA-E RND2 PDCD4 C3AR1 SEC14L1 CR1 PLCG2 TLR8 CLEC4D LRRK2 RAPGEF3 FFAR2 IRF7 PTPN6 IL4R VEGFA S100A9 IFIH1 B4GALT1 MMP25 ALPK1 PLAUR LILRB2 ANGPT1 TIMP2 MAP3K3 HCK GSDMD SOCS1 MAPK14 BAD NOD2 GBP5 ADAM8 PYCARD
Column: 41598_2021_83110_MOESM6_ESM.xlsx-GSEA-GO-Unnamed_53
Caption: The CF patient demonstrated significant differences in expression for approximately 4670 genes (Supplementary Table **5**)  Supplementary Table 5

Genes (44): PML LILRA2 NFAM1 MMP9 TSG101 IRAK2 BCL6 PDE4B IRF1 HLA-F TLR6 PTPN6 CCL3 BAK1 SLPI PRKCD FLOT2 ROCK1 BMP2 ADAM17 VAV1 CLEC4D RAC2 SDCBP IL4R IFNGR1 GBP1 IL31RA MAPK14 CD274 TNFAIP3 BST2 PLSCR1 RELA RHOF MAP2K3 TLR2 LYN CARD16 CD55 TNFRSF14 ITGA1 TIFA CYRIB
Column: 41598_2021_83110_MOESM6_ESM.xlsx-GSEA-GO-Unnamed_54
Caption: The CF patient demonstrated significant differences in expression for approximately 4670 genes (Supplementary Table **5**)  Supplementary Table 5

Genes (44): HIF1A PELI1 BAIAP2 TNFAIP3 RALB STXBP2 SELL TGFB1 TUBB4B BMP2 IL18R1 FPR2 SEMA4D RIGI PML TIMP2 PLSCR1 FZD5 NLRC5 AP1G1 TLR8 SPAG9 EIF2AK2 LILRB3 B2M S100A9 ISG15 GHRL FBXW7 TYROBP TLR1 MAPK14 IKBKG CD59 AIM2 VAV1 MME F2RL1 C5AR2 ADAM17 NOTCH1 FFAR2 STAT1 UBE2B
Column: 41598_2021_83110_MOESM6_ESM.xlsx-GSEA-GO-Unnamed_55
Caption: The CF patient demonstrated significant differences in expression for approximately 4670 genes (Supplementary Table **5**)  Supplementary Table 5

Genes (43): UNC119 ROCK1 SIN3A S100A8 CD177 SPHK1 TLR6 CXCR1 TNFRSF1B LRRK2 C3AR1 TNFAIP3 COTL1 ATP11A HLA-E TRIM6 GRN PDE4B AIM2 UNC93B1 MAPK14 DDX3X PARP9 PROK2 S100A9 FCGR2A ICAM1 TRIM25 NFKBIA CSK IL1R1 CLEC4E IFNGR1 GBP1 PGLYRP1 TBK1 SFRP2 NLRC5 HYAL2 TSG101 SERPING1 CCL3 B4GALT1
Column: 41598_2021_83110_MOESM6_ESM.xlsx-GSEA-GO-Unnamed_56
Caption: The CF patient demonstrated significant differences in expression for approximately 4670 genes (Supplementary Table **5**)  Supplementary Table 5

Genes (40): PGLYRP1 DUSP1 CR1 KLF4 SORL1 RPS6KA5 PINK1 EDN1 FPR1 LAT2 P2RX1 ANGPT1 TREX1 TRIM6 TGFB1 HSPA1A IRF7 GBP5 PELI1 SPAG9 CCL3 HLA-F S100A8 SERPING1 C5AR1 SIRPB1 CA4 OSM ARRB2 TLR1 MMP9 BAD CEACAM3 CD46 VAV1 EIF2AK2 SOCS1 IFIH1 SEMA4D MUC5B
Column: 41598_2021_83110_MOESM6_ESM.xlsx-GSEA-GO-Unnamed_57
Caption: The CF patient demonstrated significant differences in expression for approximately 4670 genes (Supplementary Table **5**)  Supplementary Table 5

Genes (44): CORO1A NLRP6 EDN1 PTPN6 FGR SLK TNFRSF1A RELA SOCS1 CCL19 F2RL1 CXCL1 IL18RAP BST1 FFAR3 INHBB IFIH1 NFASC SELL PGLYRP1 SPHK1 ADAM17 VEGFA GRB2 TREX1 ZBP1 ITGA1 TXN MMP9 CADM4 CLEC4D LILRA5 ARF1 CREBBP HIF1A IRF1 ITGAX ADGRE5 MAPK3 IL4R IL12RB1 C5AR1 CFP IRAK2
Column: 41598_2021_83110_MOESM6_ESM.xlsx-GSEA-GO-Unnamed_58
Caption: The CF patient demonstrated significant differences in expression for approximately 4670 genes (Supplementary Table **5**)  Supplementary Table 5

Genes (44): ICAM1 IFIT5 GHRL UNC13D NEDD9 TBK1 AP1G1 LILRB2 IRF7 TNFRSF1A CD58 GBP5 RHOG RPS6KA5 PIK3CD BSG TLR9 CD59 PLAUR ADAM17 TICAM1 GBP1 STAT1 RGS2 RIPK2 OSM STAT3 PFKFB2 CREB3 SEMA7A FLOT1 SFRP2 SDCBP FGR MMP25 ALOX5 SMPDL3B HIF1A DDX3X CD55 MAPK3 MYADM NOD2 CSF1
Column: 41598_2021_83110_MOESM6_ESM.xlsx-GSEA-GO-Unnamed_59
Caption: The CF patient demonstrated significant differences in expression for approximately 4670 genes (Supplementary Table **5**)  Supplementary Table 5

Genes (46): VAV1 SGK3 FCGR2A PADI2 CFLAR BCL10 CASS4 ANXA3 GBP5 LY96 EDN1 CFP DYSF GADD45G RAC2 PARP9 ISG15 IRF1 TYROBP LILRA5 GBP1 PRKD2 GSN SELENOK BCL6 IL1RN STAT3 AKT1 DAPK2 TIMP2 PLAU IRF7 TRIM6 IL31RA IFNL1 NMI IL1RAP HCK DDX3X RCVRN MAPK14 FLOT2 UNC13D RAF1 NLRC5 DCST1
Column: 41598_2021_83110_MOESM6_ESM.xlsx-GSEA-GO-Unnamed_60
Caption: The CF patient demonstrated significant differences in expression for approximately 4670 genes (Supplementary Table **5**)  Supplementary Table 5

Genes (43): SEC14L1 IL4R MMP9 CHGA FLOT2 CD177 STX3 HSPA1A TLR8 ROCK1 MME TNFRSF1A PELI1 CFP PSMB10 GNAI2 TGFB1 TRAFD1 BCL10 IRAK2 PADI2 RELA CEBPB AGPAT2 BATF BAD TRIM6 ANGPT1 NR1H2 CD59 RASSF2 IL1R1 IL1RN CSF1 HIF1A TNFSF14 PLAUR PAK1 MAPKAPK2 RND2 FGF13 GRN AKT1
Column: 41598_2021_83110_MOESM6_ESM.xlsx-GSEA-GO-Unnamed_61
Caption: The CF patient demonstrated significant differences in expression for approximately 4670 genes (Supplementary Table **5**)  Supplementary Table 5

Genes (45): FCGR2A DTX3L PADI2 FGR PLAU MAP3K3 ITGAM AKT1 PRKCD BCL3 APC2 IDO1 SERPING1 BST2 IL1RN ATP6V0C HYAL2 SCARF1 TLR9 MAPK14 ZBP1 IL1RAP EP300 MMP9 TRIB1 SPAG9 PSME2 SIRPB1 TNFAIP6 ADAM8 CFLAR RIPK2 FAS ITGAX FPR1 BAIAP2 ANXA3 FZD5 SOCS1 STAT1 TRIM6 FFAR2 MAPK8IP1 NR1H2 GAB2
Column: 41598_2021_83110_MOESM6_ESM.xlsx-GSEA-GO-Unnamed_62
Caption: The CF patient demonstrated significant differences in expression for approximately 4670 genes (Supplementary Table **5**)  Supplementary Table 5

Genes (43): TNFRSF1A IRF1 ZC3H12A CLEC7A LY96 TLR8 IL1RN SKIL AGPAT2 CARD16 MAPK8IP2 RAF1 PSME1 SORL1 HIF1A RAB21 RAC2 MAPK3 BMP2 ADRA2B MAPK13 ADGRE2 TICAM1 SDCBP LHFPL2 RELA GDF15 GHRL HLA-F GAB2 ITGB2 C5AR1 CXCR1 LILRB2 STAT3 DNAJA1 NLRC5 MAP2K3 TNFAIP3 ITGAM CXCL1 LAT2 TLR10
Column: 41598_2021_83110_MOESM6_ESM.xlsx-GSEA-GO-Unnamed_63
Caption: The CF patient demonstrated significant differences in expression for approximately 4670 genes (Supplementary Table **5**)  Supplementary Table 5

Genes (44): FLOT1 HLA-E CLEC7A APOA2 SGK1 FES SEMA4D PELI1 S100A9 TREX1 NECAB2 BCL10 EDN1 PML MME CD274 RAB3A SPHK1 ZBP1 EIF2AK2 RAPGEF2 SH3BP1 ADGRE2 RAC2 ITGAX ADGRE5 STAT1 SEMA7A LILRB2 TBK1 ARRB2 MAP3K3 TNFRSF4 C3AR1 PADI2 MAPK3 ICAM1 BMP2 S100A8 ALOX5 KCNQ1 PSMB9 PROK2 SELL
Column: 41598_2021_83110_MOESM6_ESM.xlsx-GSEA-GO-Unnamed_64
Caption: The CF patient demonstrated significant differences in expression for approximately 4670 genes (Supplementary Table **5**)  Supplementary Table 5

Genes (42): UBE2D3 FES IGF2R RHOG CXCR1 MAP2K3 IDO1 MEFV AKT1 AP2A1 BST2 RELB TLR1 GBP5 TRIM25 CD58 S100A9 CEACAM1 NFAM1 DDX3X S100A8 PADI2 PROK2 TNFAIP3 MMP25 PAK1 PARP9 PELI1 NLRC5 PSMB3 GPR17 ZC3H12A DTX3L VEGFA NFKB2 ADAM17 OSM ANGPT1 INPP5K ARF1 TRIM6 RAPGEF2
Column: 41598_2021_83110_MOESM6_ESM.xlsx-GSEA-GO-Unnamed_65
Caption: The CF patient demonstrated significant differences in expression for approximately 4670 genes (Supplementary Table **5**)  Supplementary Table 5

Genes (43): STX3 AIM2 BMP2 PSMB10 SFRP2 AKT1 PGLYRP1 CARD16 SOCS1 VAV1 EIF2AK2 CHGA PAK1 CD14 DYSF S100A9 C3AR1 LILRB3 LILRA2 GRB2 TIMP2 LILRA5 HLA-E SEMA4D LYN CYBA PELI1 RIGI PPIF PARP9 SEC14L1 IL10RB CCL19 GAB2 TCIRG1 DDX3X LY96 ADGRG3 IFNGR1 CNN2 BST2 RPS6KA5 STAT3
Column: 41598_2021_83110_MOESM6_ESM.xlsx-GSEA-GO-Unnamed_66
Caption: The CF patient demonstrated significant differences in expression for approximately 4670 genes (Supplementary Table **5**)  Supplementary Table 5

Genes (45): PTAFR TICAM1 STX1A AIM2 TLR4 RHOG GBP5 HLA-E NMI PLSCR1 INHBB CNN2 RELA FGR PLAUR ZBP1 ZC3H12A FLOT1 FFAR3 HLA-F GNAI2 S100A8 AGPAT2 RHOF IL18RAP FOS SPAG9 PROK2 PTPRN2 PLAU RIPK2 CHGA ADAM17 ANXA3 PSME2 HYAL2 SORL1 BST2 STAT3 CCL3 PIK3CD RAC2 PRKCD SLK RPS6KA5
Column: 41598_2021_83110_MOESM6_ESM.xlsx-GSEA-GO-Unnamed_67
Caption: The CF patient demonstrated significant differences in expression for approximately 4670 genes (Supplementary Table **5**)  Supplementary Table 5

Genes (44): B2M RAF1 PGLYRP1 TICAM1 TLR8 MAPKAPK2 HLA-F WLS CEBPB AGPAT2 RPS6KA5 TIMP2 ADAM17 IL4R NFKBIA FGR UNC13D CXCR3 RIGI SERPINB1 PLAU SIRPA GNAI2 CD63 CCL19 UBE2D3 TLR4 MCTP1 CSF1 IFIT5 APOA2 ATP11A TREX1 MAPK3 PSME1 ICAM1 SPHK1 EDN1 SEMA4D NOD2 IL18R1 ANXA3 S100A12 EIF2AK2
Column: 41598_2021_83110_MOESM6_ESM.xlsx-GSEA-GO-Unnamed_68
Caption: The CF patient demonstrated significant differences in expression for approximately 4670 genes (Supplementary Table **5**)  Supplementary Table 5

Genes (42): PARP9 ATP6V0C CD46 NFKBIA LILRA5 GADD45G CCRL2 PDE4B SORL1 ING2 SFRP2 CD58 TGFB1 SDCBP KLF4 GRN HYAL2 BST1 ANGPT1 ITGAX TLR8 NBEAL2 FBXW7 HCK CFP VEGFA RELB PSMB9 HIF1A FGR TNFAIP3 ICAM1 IL33R TMF1 BID TSG101 STX3 TCIRG1 S100A9 ZBP1 IFNGR1 LY96
Column: 41598_2021_83110_MOESM6_ESM.xlsx-GSEA-GO-Unnamed_69
Caption: The CF patient demonstrated significant differences in expression for approximately 4670 genes (Supplementary Table **5**)  Supplementary Table 5

Genes (45): SELENOK NFE2L2 SPHK1 B2M ZC3H12A S100A8 CSF1 AKT1 IL17C CD63 PSMB10 HTRA2 TNFAIP6 FFAR2 TNFAIP3 GADD45B RELB UNC13D INPP5K ITGA1 AIM2 IL27 GADD45G SIRT2 PSMB3 LRRK2 SIGLEC5 ICAM1 DDX3X IFNGR1 RAB3A BATF CTSD GRB2 ARRB2 DNAJA1 ITGAM AGPAT2 IL18RAP PLCG2 CXCR1 HCK LILRA2 CYRIB CEBPB
Column: 41598_2021_83110_MOESM6_ESM.xlsx-GSEA-GO-Unnamed_70
Caption: The CF patient demonstrated significant differences in expression for approximately 4670 genes (Supplementary Table **5**)  Supplementary Table 5

Genes (45): IGF2R TLR6 IL18R1 HIF1A FURIN MAPK14 CFP TREX1 CHGA IRAK2 ZC3H12A PSME2 MAP3K11 ACSL1 PRELID1 FCER1G FBXW7 EP300 PPM1F CNN2 CEACAM3 MAPK13 AKT1 GHRL IL12RB1 ADIPOR1 HCK SBNO2 ITGAX CEACAM1 PGLYRP1 IGF1R SFRP2 SOCS1 TRIM6 ATP6V0C IL1RN CLEC4E NOD2 RNF31 MDK CD53 S100A12 TLR10 VEGFA
Column: 41598_2021_83110_MOESM6_ESM.xlsx-GSEA-GO-Unnamed_71
Caption: The CF patient demonstrated significant differences in expression for approximately 4670 genes (Supplementary Table **5**)  Supplementary Table 5

Genes (43): IL18RAP LILRA2 GPR37L1 PLCG2 IRAK2 GADD45G CCDC88B STX1A SASH3 TNFAIP3 CD46 SPHK1 EDN1 DNAJC3 PINK1 IKBKG PPM1F CXCR1 TRAF7 DNAJA1 TGFB1 SEMG1 S100A9 HSPA1A LAMP2 NFASC PML PSME1 RBCK1 ANXA3 IFIH1 MAP3K3 ADGRG3 TNFSF14 GNAI2 FGR RELB TLR1 ARRB2 NOTCH1 PAK1 RELA RIGI
Column: 41598_2021_83110_MOESM6_ESM.xlsx-GSEA-GO-Unnamed_72
Caption: The CF patient demonstrated significant differences in expression for approximately 4670 genes (Supplementary Table **5**)  Supplementary Table 5

Genes (42): PSMB9 TXN PADI2 RHOF PLCG2 IGF1R LILRA2 TLR6 KLF4 TLR9 AGAP2 UNC13D SOCS1 MAP2K3 C5AR2 ARL8A GNAI2 IL1B FPR1 IL1R1 HIP1 GSDMD IL31RA TCIRG1 GBP1 NFKBIA SEC14L1 ADIPOR1 MME NOTCH1 GRB2 IL33R RAPGEF3 GRB10 ITGB2 PTPRN2 PELI1 PTPN6 B2M CLEC7A IRAK2 RAC2
Column: 41598_2021_83110_MOESM6_ESM.xlsx-GSEA-GO-Unnamed_73
Caption: The CF patient demonstrated significant differences in expression for approximately 4670 genes (Supplementary Table **5**)  Supplementary Table 5

Genes (44): RAC2 CSK SIRPA TCIRG1 SOD2 EDN1 SDCBP ATP11A RAPGEF2 HERC5 CFLAR HLA-F GPR37L1 ZC3H12A PML B4GALT1 SIN3A HFE TLR1 AGPAT2 C5AR1 TNFRSF1A NFAM1 LY96 PLSCR1 ICAM1 PSMB3 MAP2K3 SLPI FCER1G ITGAM CD63 IDO1 P2RX1 DENND1A GAA GSDMD CFP RIPK2 GAB2 PRKCD AIM2 BMP2 S100A8
Column: 41598_2021_83110_MOESM6_ESM.xlsx-GSEA-GO-Unnamed_74
Caption: The CF patient demonstrated significant differences in expression for approximately 4670 genes (Supplementary Table **5**)  Supplementary Table 5

Genes (42): PRKD2 CLEC7A IRF7 OSM GBP5 ADAM17 FFAR2 IL18R1 CXCL8 LILRA2 NOTCH1 TBK1 GAB2 ADGRE2 TCIRG1 IRAK2 ATP6V0C ITGAX ADRA2B LYN IL18RAP NBEAL2 TRIM6 BMP2 TREX1 CCL19 AP1G1 TUBB4B GNAI2 BAK1 PROK2 IL12RB1 MMP9 RIGI FPR2 RAB3A P2RX1 BCL6 ROCK1 GPR143 SLC2A3 B4GALT1
Column: 41598_2021_83110_MOESM6_ESM.xlsx-GSEA-GO-Unnamed_75
Caption: The CF patient demonstrated significant differences in expression for approximately 4670 genes (Supplementary Table **5**)  Supplementary Table 5

Genes (43): IRF7 PTAFR EP300 TBK1 PDCD4 FFAR3 PLCG2 ADGRE5 ITGAM CXCR1 CREBBP NOTCH1 GRB2 TLR9 FZD5 P2RX1 SEMA4D B4GALT1 CFLAR CTSD SEMA7A IGF1R COTL1 NR1H2 FES UNC93B1 S100A12 IFNL1 BBC3 GRN IKBKG BAD FCAR TICAM1 IL12RB1 TLR2 MAPKAPK2 CYRIB RAPGEF2 PROK2 SIGLEC5 IFIH1 MDK
Column: 41598_2021_83110_MOESM6_ESM.xlsx-GSEA-GO-Unnamed_76
Caption: The CF patient demonstrated significant differences in expression for approximately 4670 genes (Supplementary Table **5**)  Supplementary Table 5

Genes (42): TNFRSF14 TGFB1 MMP25 TLR4 DNAJC3 LRG1 SEMA4A GLIPR2 GPR84 GPR17 ADGRE5 FZD5 CEACAM3 SEMA4D IL12RB1 CSK CR1 ADRA2B IDO1 CD53 MME CREBBP ADORA2A VAV1 CACNA1D LY96 ADAM17 SDCBP P2RX1 SOCS1 RAF1 TLR1 MUC5B CLEC4D BID DUSP1 FFAR2 S100A8 SEMA7A SASH3 IL1RAP IRF1
Column: 41598_2021_83110_MOESM6_ESM.xlsx-GSEA-GO-Unnamed_77
Caption: The CF patient demonstrated significant differences in expression for approximately 4670 genes (Supplementary Table **5**)  Supplementary Table 5

Genes (41): VAV1 CD55 AP1G1 CCL19 NAPA IL27 FLOT1 FCER1G HTRA2 EDN1 SEMA7A NFKBIA GBP1 TLR8 TLR10 B4GALT1 GSDMD MMP25 RAPGEF2 CLEC4D TNFRSF1A DDIT3 TRIM6 PLAUR MAPK8IP1 SEMA3C TRIB1 PML ROCK1 MCEMP1 ADGRE5 PYGL CD274 IL1RN SLC11A1 LRRK2 ANGPT1 RIPK2 SFRP2 LAMP2 NFASC
Column: 41598_2021_83110_MOESM6_ESM.xlsx-GSEA-GO-Unnamed_78
Caption: The CF patient demonstrated significant differences in expression for approximately 4670 genes (Supplementary Table **5**)  Supplementary Table 5

Genes (44): MAP2K7 RELB P2RX1 MEFV PRELID1 GADD45G AP1G1 ISG15 MYBPC3 PLAU MAPK8IP2 PADI2 OSM ARL8A CLEC7A IL27 HCK MMP25 CSK TRIM6 CLEC4E SERPINA1 SOCS1 FBXW7 PIK3CD ADGRE3 SLPI IFNGR1 TBK1 NPC2 SELENOK PPP1R9B IFNL1 WAS GLIPR2 CCL3 CCL19 GBP5 SORL1 LILRA5 NFKBID CCN3 IL1RN PTPRN2
Column: 41598_2021_83110_MOESM6_ESM.xlsx-GSEA-GO-Unnamed_79
Caption: The CF patient demonstrated significant differences in expression for approximately 4670 genes (Supplementary Table **5**)  Supplementary Table 5

Genes (43): SERPINA1 IFNGR2 GAA ATP11A IRF1 IL18R1 TRIM6 CREB3 IGF1R IFIH1 TUBB4B RELA CLEC4E MAP2K7 IL12RB1 ADRA2B HIP1 FLOT1 FFAR2 MGAM PPIF SIN3A TNFAIP3 ADAM17 HIF1A ADGRE5 GPSM3 PIK3CD TLR6 SLC9A1 SDCBP SERPING1 PLAUR ZC3H12A NR1H2 IFNL1 MMP9 RASSF2 AZIN1 GNAI2 SOCS1 FCGR1A LILRA5
Column: 41598_2021_83110_MOESM6_ESM.xlsx-GSEA-GO-Unnamed_80
Caption: The CF patient demonstrated significant differences in expression for approximately 4670 genes (Supplementary Table **5**)  Supplementary Table 5

Genes (41): SOCS1 DOK3 PLAUR SFRP2 TSPO GLIPR2 PLSCR1 RAPGEF3 LILRB2 TNFRSF14 MMP25 RAF1 PTAFR VAV1 IRF1 NBEAL2 IL18RAP CD274 RAB3A HSPA1A RARA TLR1 COTL1 SPHK1 TRIM6 B4GALT1 PLCG2 ACE2 IL1R2 BAD CFLAR HYAL2 ADORA2A PLAU P2RX1 AIM2 S100A12 TLR10 ICAM1 SLC2A3 STAT1
Column: 41598_2021_83110_MOESM6_ESM.xlsx-GSEA-GO-Unnamed_81
Caption: The CF patient demonstrated significant differences in expression for approximately 4670 genes (Supplementary Table **5**)  Supplementary Table 5

Genes (43): ABCD1 IL27 SLC11A1 C5AR2 SORL1 BAIAP2 TLR2 STAT5A GADD45G ADRA2B IRF7 ITGA1 UBE2D3 WAS CYSTM1 SOD2 AP1G1 NLRP6 BAK1 ROCK1 PLAU IRF1 GHRL NLRC5 TRIM6 FCAR CD58 FOXO3 TICAM1 TNFAIP6 SOCS1 IGF2R PLSCR1 TLR9 RBCK1 LTBR GBP1 MAPKAPK2 IFNL1 SIGLEC5 VAV1 BBC3 PLAUR
Column: 41598_2021_83110_MOESM6_ESM.xlsx-GSEA-GO-Unnamed_82
Caption: The CF patient demonstrated significant differences in expression for approximately 4670 genes (Supplementary Table **5**)  Supplementary Table 5

Genes (46): TNFSF13B STAT1 TRIB1 CD53 GRB2 HFE IFIH1 CD58 TLR8 MDK PIK3AP1 LRRK2 WAS CREBBP IGF1R CYBA HIF1A RALB TLR9 HYAL2 RAB5C PDCD4 BATF2 IRAK2 ZBTB7B EIF2AK2 RAPGEF2 LY96 BMP2 NOD2 GPR84 ADGRG3 BST2 RICTOR PELI1 PLAU TGFA PADI2 FOXO3 CD274 LHFPL2 SH2B2 INHBB TLR1 IFNL1 DDX3X
Column: 41598_2021_83110_MOESM6_ESM.xlsx-GSEA-GO-Unnamed_83
Caption: The CF patient demonstrated significant differences in expression for approximately 4670 genes (Supplementary Table **5**)  Supplementary Table 5

Genes (45): ZBP1 TRIM6 SOCS1 IRF7 RARA TNIP1 BATF3 RNF31 MCEMP1 TYROBP RELA RHOF EDN1 UNC119 STXBP2 BAD GRB2 PARP9 TNFRSF14 NEDD9 LAMP2 DDX3X RIPK2 SFN IL1R2 IL33R MAP3K8 TLR6 NLRC5 CD55 SEMA4D STAT3 COL18A1 GPR37L1 FAP GBP5 GHRL IKBKG CLEC4E LAMP3 CMTM6 AIM2 CHGA SDCBP ADORA2A
Column: 41598_2021_83110_MOESM6_ESM.xlsx-GSEA-GO-Unnamed_84
Caption: The CF patient demonstrated significant differences in expression for approximately 4670 genes (Supplementary Table **5**)  Supplementary Table 5

Genes (44): ARL8A PELI1 UBE2B DYSF PAK1 SFRP2 CXCL8 HFE SERPINB1 MAPK3 SIRT2 TNFSF13B MAPKAPK2 GLIPR2 FCGR1A PSME2 CLEC4E STAT1 SMPDL3B C5AR2 STAT3 FPR1 TYROBP GBP5 SEMA3B NCF1 ADAM17 RBCK1 CD63 TLR1 TNK2 EDN1 CD177 TOM1 CHGA ADAR ADGRE3 BCL10 RAB3A SOCS1 LILRB2 VEGFA KLF4 MAP3K8
Column: 41598_2021_83110_MOESM6_ESM.xlsx-GSEA-GO-Unnamed_85
Caption: The CF patient demonstrated significant differences in expression for approximately 4670 genes (Supplementary Table **5**)  Supplementary Table 5

Genes (45): EIF2AK2 FFAR3 PLAUR GNAI2 MAPK3 ATP6V0C SIRPB1 CSNK1D IGF2R MGAM RIGI TSG101 PARP9 PSME1 STAT3 IRF1 IFITM3 MAP3K3 DGAT1 KLF4 CXCL1 FFAR2 PIK3CD PLCG2 MAPK13 RNF31 BRAT1 FLOT1 NLRC5 SOCS3 IFIH1 FAM89B INHBB GAA GSN STXBP2 FBXW7 PELI1 SELENOK ZBP1 IFNL1 C5AR2 ARF1 SERPINB1 TCIRG1
Column: 41598_2021_83110_MOESM6_ESM.xlsx-GSEA-GO-Unnamed_86
Caption: The CF patient demonstrated significant differences in expression for approximately 4670 genes (Supplementary Table **5**)  Supplementary Table 5

Genes (44): ADGRG3 SLPI CD58 BST1 PDCD4 ITGA1 DOK3 RELA BCL10 RASSF2 TRIM6 TANK CTSD BMP2 PSMB10 SPHK1 BCL6 GHRL RBCK1 EP300 SLC2A3 CD177 DUSP1 OSM ADAR EIF2AK2 NDST1 ZBTB7B CEBPB MMP9 TLR10 CFLAR SDCBP GSN GLUL CARD16 ADAM17 MAPK3 ANPEP TRIB1 TBK1 HYAL2 NFKBID TLR6
Column: 41598_2021_83110_MOESM6_ESM.xlsx-GSEA-GO-Unnamed_87
Caption: The CF patient demonstrated significant differences in expression for approximately 4670 genes (Supplementary Table **5**)  Supplementary Table 5

Genes (45): BRI3 PSME2 C3AR1 SEMA4D SLPI TGFA TUBB4B RHOF LILRA5 BCL6 ALOX5 IRF1 STX3 CYSTM1 RAC2 PINK1 CLEC7A GRN FCAR UNC13D DISC1 ADIPOR1 IL18R1 TLR2 CD59 IRAK2 EHD4 PARP9 KLF4 STAT1 IRF7 PLSCR1 ARRB2 CEACAM3 ADORA2A SLC9A1 RPS6KA5 PLAUR BAP1 DDX3X CADM4 TNIP1 RHOG ICAM1 CARD16
Column: 41598_2021_83110_MOESM6_ESM.xlsx-GSEA-GO-Unnamed_88
Caption: The CF patient demonstrated significant differences in expression for approximately 4670 genes (Supplementary Table **5**)  Supplementary Table 5

Genes (43): CREB3 ADRA2B ZBP1 ZC3H12A GPR84 KLF4 RAB24 SIRT2 CFP SFN EPHB1 IKBKG EDN1 TIMP2 NMI FAS TUBB4B IGF1R STAT3 NLRC5 NFAM1 MYADM AP1G1 OSM RAB5C STX1A TLR4 FCGR2A PRKD2 ADAR CHGA PSME1 NOTCH1 DNAJC3 CFLAR SFRP2 AGPAT2 AKT1 NFASC CD63 CD14 SRF FCGR1A
Column: 41598_2021_83110_MOESM6_ESM.xlsx-GSEA-GO-Unnamed_89
Caption: The CF patient demonstrated significant differences in expression for approximately 4670 genes (Supplementary Table **5**)  Supplementary Table 5

Genes (45): GNAI2 LILRA5 SLPI ATP6V0C ROCK1 LRRK2 UBE2B HLA-E DNAJC3 EIF2AK2 PELI1 ADAM17 MAPKAPK2 TLR8 PARD6A IL1RN PTPRN2 ITGAX GSDMD C5AR2 LILRA2 SELL RAPGEF2 CKAP4 FZD5 MDK SNX10 CYBA RASSF2 SDCBP TLR9 NR1H2 HIF1A DAPK2 TXN HDAC4 TBK1 MCEMP1 LILRB3 CMTM6 PSMB9 PTPN6 IRAK2 PARP9 STAT5A
Column: 41598_2021_83110_MOESM6_ESM.xlsx-GSEA-GO-Unnamed_90
Caption: The CF patient demonstrated significant differences in expression for approximately 4670 genes (Supplementary Table **5**)  Supplementary Table 5

Genes (43): SLC15A4 HCK CANT1 CXCR1 UBE2B DDX3X TGFA CLEC4E CTSD SIRT2 FAS GADD45B KLF4 ZBP1 B4GALT1 PSMB3 TUBB4B MDK BAD PSMB10 GLIPR2 TOM1 DUSP1 CSNK1D CSK TLR8 SDCBP PINK1 PARP9 ACSL1 ATP11A ABHD2 WAS HK2 CD46 SIRPA RAB3A OSM HIP1 LILRA2 ADGRE3 RPS6KA5 ZBTB7B
Column: 41598_2021_83110_MOESM6_ESM.xlsx-GSEA-GO-Unnamed_91
Caption: The CF patient demonstrated significant differences in expression for approximately 4670 genes (Supplementary Table **5**)  Supplementary Table 5

Genes (42): RAB3A IDO1 ANXA3 ADAR P2RX1 TLR9 NFKBIZ NMI ITGA1 NBEAL2 RIGI ANGPT1 PLCG2 TIMP2 CEACAM3 GPR37L1 MAP3K11 CEBPB GDF15 SPAG9 MGAM IRAG2 TXN IFNL1 TSG101 HDAC4 ARF1 VEGFA MME LYN PPM1F TRIB1 HERC5 IKBKG TBK1 DGAT1 IL33R PLSCR1 DDX3X PSENEN CORO1A ADAM8
Column: 41598_2021_83110_MOESM6_ESM.xlsx-GSEA-GO-Unnamed_92
Caption: The CF patient demonstrated significant differences in expression for approximately 4670 genes (Supplementary Table **5**)  Supplementary Table 5

Genes (46): MAP3K2 TMF1 NFKBID ALPK1 ANXA3 TGFA FFAR3 ING2 NFASC IFITM1 MAPKAPK2 COTL1 BAK1 PSMB10 RGS14 SKIL RAPGEF3 ADGRE5 RAF1 CFLAR FFAR2 KDM5B SLC11A1 ANPEP FLOT1 FCER1G IKBKG ICAM1 TIMP2 SIRPB1 DOK3 MAP2K7 PROK2 PADI2 TICAM1 IRAK2 LYN CA4 SIGLEC5 NFKBIA BCL6 TNFRSF14 DUSP1 GATA1 RPS6KA5 PFKFB2
Column: 41598_2021_83110_MOESM6_ESM.xlsx-GSEA-GO-Unnamed_93
Caption: The CF patient demonstrated significant differences in expression for approximately 4670 genes (Supplementary Table **5**)  Supplementary Table 5

Genes (44): PTPRN2 RB1CC1 TRIM25 SIRPA ITGA1 CYSTM1 ZBP1 LILRB3 BAD IFIH1 MMP25 PIK3R5 HLX CADM4 CYBA TLR2 NMI COTL1 SOCS3 NLRP6 IKBKG S100A9 CFLAR GBP1 RCVRN TLR4 BRI3 BCL6 CD53 PSME2 C1R STAT1 RAPGEF2 KLF4 C3AR1 DDX3X SOCS1 FLOT2 GAB2 SEMA7A TNFRSF14 BCL10 PLSCR1 PRKCD
Column: 41598_2021_83110_MOESM6_ESM.xlsx-GSEA-GO-Unnamed_94
Caption: The CF patient demonstrated significant differences in expression for approximately 4670 genes (Supplementary Table **5**)  Supplementary Table 5

Genes (45): GATA1 MAPKAPK2 PDCD4 SEC14L1 LILRB3 SELL ADGRE2 CD58 TIMP2 PLSCR1 LAMP2 SIRT2 CNN2 DDIT3 LILRB2 GRINA IRAK2 ATP11A TLR8 MYADM GDF15 DTX3L STAT3 CSK ISG15 CXCR1 RAB5C OASL BST1 FNIP1 NFKBIA PSME2 CYBA NFE2L2 BMF PSME1 TNIP1 RAB24 S100A8 KLF4 TREX1 FFAR2 TLR1 C1RL BCL10
Column: 41598_2021_83110_MOESM6_ESM.xlsx-GSEA-GO-Unnamed_95
Caption: The CF patient demonstrated significant differences in expression for approximately 4670 genes (Supplementary Table **5**)  Supplementary Table 5

Genes (42): NBEAL2 TCIRG1 CKAP4 MMP9 ITGB2 BCL3 ARL8A NLRC5 SOCS3 IRF7 IKBKG ZBP1 IL1RAP SIRT6 IFITM2 PGLYRP1 EP300 TLR10 TNFAIP6 TLR8 RASSF2 GZMM PSMB9 CFLAR SLK DNAJC3 LDLR RELB TIMP2 CHST11 SEPTIN4 SELL RHOG CSK CMTM6 PPP1R9B LY96 AP1G1 PSME1 TRAF7 DTX3L ACSL1
Column: 41598_2021_83110_MOESM6_ESM.xlsx-GSEA-GO-Unnamed_96
Caption: The CF patient demonstrated significant differences in expression for approximately 4670 genes (Supplementary Table **5**)  Supplementary Table 5

Genes (44): PSMB10 ATF3 ITGAM NLRP6 DYSF SEC14L1 IL33R PINK1 EIF2AK2 TLR6 TYROBP GDF15 IKBKG GAA GRN MME ISG20 RAF1 SLC15A4 TRIM25 PPM1F BATF TOM1 CREBBP CLEC4E GPSM3 SPHK1 TRIM6 PSMB9 AIM2 PSMB3 RHOG TICAM1 PARP9 RASSF2 ROPN1L RPS6KA5 FLOT1 ADGRE5 ACSL3 S100A12 DNAJC3 SIGLEC5 SERPINA1
Column: 41598_2021_83110_MOESM6_ESM.xlsx-GSEA-GO-Unnamed_97
Caption: The CF patient demonstrated significant differences in expression for approximately 4670 genes (Supplementary Table **5**)  Supplementary Table 5

Genes (44): NFKBIA SOCS1 DGAT1 IFIH1 TRIM21 IGF2R PARP14 TRIM22 TLR4 MDK PINK1 OSM SBNO2 IRAG2 BAK1 PTAFR HERC5 TLR1 TNFRSF8 CD177 PAK1 SLC2A3 FAS PIK3AP1 PLSCR1 BST1 RAPGEF2 CD53 CRYBA1 MMP25 GHRL MIDN GADD45G SPHK1 PSME2 IL18RAP RAPGEF3 FES ARF1 PML PSMB9 UBE2D3 PSMB3 MME
Column: 41598_2021_83110_MOESM6_ESM.xlsx-GSEA-GO-Unnamed_98
Caption: The CF patient demonstrated significant differences in expression for approximately 4670 genes (Supplementary Table **5**)  Supplementary Table 5

Paper: PMC7895922 (part 3 of 6)
